Paper: PMC3229579
Gene lists read by software from the paper's tables and supplementary files (Rummagene). Names were converted to human gene symbols, whatever the organism studied; row order is not kept.

Column: pone.0028452.pdf-2-Gene
Genes (6): IL13, TNF, IL6, IL3, IL4, IL10
